Paper: PMC9562124
Source: Rummagene, which extracts columns of genes from supplementary tables. Genes are given as human symbols even where the study used another organism, and not in the table's order.

Column: suptable2_ioac131.xlsx-DMC-Liver-symbol
Caption: and genes associated with the DMC for liver and muscle, respectively (Figure 2 and **Table S2**)  Click here for additional data file
Genes (829): DHRS9 IFNGR1 MSTN COX7B2 PDGFA ACR DZIP3 SLC22A13 PDC DCHS1 FGR GFI1 CPXM1 PAH KIAA1217 FOXE3 NMRAL1 SCP2 MRPL13 KCNMB2 IGSF21 IL20RA PRG3 EFL1 CLDN14 CMTR1 ABCA10 KDM6B KAZN HMX1 CGNL1 PGBD5 FAM193A RCL1 CD164 ARMH1 CCSER1 MLC1 ABCA6 CRCP GNA11 ORM1 BCL10 SLC35B3 AVPR1A CHRM4 PTGS1 TPCN2 COIL SECTM1 MEGF10 PEX5L TEX51 UGGT1 CTIF ENPP5 OLFM1 COMMD7 TMEM61 MYO7B SLC26A5 TMEM179 SPINT3 NFIA QDPR TNNT3 VGLL4 XPO5 P3R3URF HIVEP1 AGPAT4 TMEM115 CYTL1 MARCHF5 CNGB3 SPP2 CEP295NL TRIO SNX24 GLP1R N4BP2L2 ZNF263 DLGAP4 EPB42 NSUN3 PRMT6 MRPS9 ELFN1 PTGR3 SSUH2 PAXIP1 WDR33 SIM2 MYO10 TMCC3 KATNIP SERPINA11 EFHB ADCY8 DTNA EDN3 SPRY2 GYS2 ALDH5A1 DCXR TTLL7 MYRIP GABRP PCP4 CLVS1 NCKIPSD ADARB2 LORICRIN RHOB RGS2 OPCML SRR REEP2 KRT25 USP25 CLIC5 CA10 ZNF596 HMGB4 CCDC174 CCL11 YIF1B NRIP1 KEL DRC5 CTXN3 SND1 STMN1 CYP11A1 FYCO1 YIPF5 LEMD2 SLC25A4 MAG FAR2 PDE4B RAB4A SYT7 COBL SIPA1L1 TMEM41A CKB SNX9 RBFOX3 TFAP2B NEU3 BTG3 PNRC1 CRISP1 SUPT6H KLF2 MSI2 ART3 TENM3 PANK3 CNPY1 PPP1R9A SEMA5A ZNF366 PLD1 ABCA12 CCDC7 RRAS2 GFM1 FGD5 P4HTM RASL11B LYPD3 FAM161A SLC22A7 ENOPH1 MCMBP SCN3B DEFB112 TMEM14C PPP2R2C CNTN6 ARHGAP24 HCN4 XKR7 RC3H2 RPA1 TTLL2 CXCL12 CCL8 ANKRD50 PROX2 MGST3 NPAS2 EGFL7 TTK ADAMTS17 LRIG1 PTPN3 DCC CHRM2 ZNF75D SARS1 MYO7A PIGM SNX29 NAT1 MYO18A FEZF2 NEK7 JPH2 EDN1 TRIM66 SACK1B THOC7 CADM2 NR6A1 WFDC13 AK8 CYRIA PLPPR5 PARP12 MEGF11 BASP1 CNTNAP5 FBN3 VIP KBTBD8 NTRK3 ZBTB35 SLC5A11 NPM1 SAP130 HEATR6 SGTA MEF2C WNT7A CAVIN4 MS4A15 NCF4 ZSWIM5 ATF7IP STK39 ST7 BHLHE40 NTRK1 ANPEP RARB NOG ASIC2 COL28A1 SEC61A2 SHISA3 LNX1 ZKSCAN4 DSP CCT6B BCAR3 LTA4H OR52M1 PRSS54 PSAPL1 IL1R1 SLC66A2 GARIN6 PROX1 MARCHF11 POFUT3 EPG5 SWAP70 CUL9 RAP2A CDH2 FBXL19 RAB11A EIF2S1 AMMECR1L MCM3 AUTS2 LHX1 DIP2B NPS DIP2A UNC5CL RTP1 PRIMA1 TBCD PADI2 BPTF SQOR SV2C WNT5B EBF2 HMGCLL1 COL14A1 EIF3M TOP2B BBS2 PSMF1 CLIP4 URB2 FOXO6 GTF2IRD1 NUF2 ANK3 RXRA YTHDC2 ACSS1 NRXN3 TCF12 IRX6 FAM174B SNRNP40 WWOX VRK2 EMX1 LONP1 TAC1 TPGS2 TNC BEND5 CC2D2A ADH7 TMEM40 CARTPT GTPBP3 INSM1 C1QTNF7 SLC25A26 GNRH2 FAM47E PHTF2 INSRR OTOP3 HPSE EPHA7 GCNT1 HSD17B11 SLC16A3 ARK2C SLF2 FBXO28 CDCA7L ADAMTS2 MRPL36 DCTN3 CPNE5 IFI44 MRPL45 MAPK8 CCR6 PCSK5 PLXNC1 IRX1 GPR160 AKR1D1 KCNJ6 ANP32A SLC14A1 BCL2L11 BDKRB2 H1-8 ABCA1 ADRM1 DAP SLC25A21 CFAP54 DHX36 SLC30A5 CEMIP2 TUSC1 TRA2A SLC12A2 DMAP1 DENND1B MTBP SLC13A1 PRIMPOL TBX21 CSMD3 STAT4 IQSEC1 PRRC1 UNC5B CASQ2 RPS29 GNAT3 PACS2 ERCC4 CXCL13 COL9A2 DCTD CDK18 RAB7A FAM184A MAP2K5 CBY2 STARD13 CAMK1D NR5A2 LRRC30 BRAF C5 USP15 DYRK1A SMIM35 SAA4 PDZRN3 MYT1L TMEM163 PDZD2 WFS1 LRRC7 BMAL1 TMEM260 MAPT VPS53 SHANK2 TAPT1 PITPNA LRCH1 TTLL12 OXGR1 GTF2H4 MPP2 ROBO1 DIS3L2 HEPHL1 TLN2 LYST GRAMD1B ASTN2 UPK3B SLC25A48 FERMT2 ELMO1 OR9G1 NCOA1 LEF1 RYR1 ZPBP2 MYH4 TICRR PPFIBP2 ROR2 SPOUT1 GPR158 DNAH17 CFAP263 PRR18 TEC LMNTD1 KIF1A PML ARHGEF3 GBE1 TAF3 B3GNT2 KIF5B PDZK1IP1 AP2A2 CUL1 UNC119 AGR2 FLT3LG DAP3 INTS13 ALLC AKAP13 MROH9 GINS1 ZNF154 TRNT1 CCDC178 KCNJ16 MAST1 ADGRL2 MAGI1 RRAGC PCDH8 PPP2R5E NUDT5 PAOX ANKS1B ARHGAP33 FAM120B ZNF536 SHPRH MLIP EPOP EPB41L3 KCNIP4 DIP2C DNMT3B TMEM132E PARVG FILIP1L EXD3 OTULIN CCDC182 TM6SF1 CNTN1 LAMB3 CYP20A1 SNU13 SMAD3 GULP1 SPNS1 PRDM8 FAM184B BIRC5 SMIM11 HS6ST3 CNTNAP2 WNT2 PPFIBP1 SPRY1 TGM3 LACC1 ASPH IRX2 KCNJ8 MAST4 SCN1A KRTAP8-1 NCAPG2 PSD3 ABCC9 JAML EID3 NDUFAF7 NSD1 RECQL5 TMEM169 TMEM200A LARGE1 ACTBL2 LMO1 NINL SIRPA XYLT1 RBMS3 CCDC60 NAMPT TPD52 IRF6 AZI2 RTL6 ARHGAP10 IL36G PEAK1 ELFN2 SHISA9 EIPR1 MIPOL1 FAM171A2 RDH5 CARS1 EXT2 MDGA2 VARS1 MYO15B LGSN CYP4V2 CLIC6 DPYSL4 GRM4 SH3PXD2A FAM13C FCRL1 SNCA TCAIM RPH3A ZPLD1 CD36 PDE4D CSF2RB IL1RN GOSR2 CYTH4 GPR17 FSTL5 RAB27A DPPA3 JAK1 PLEKHB1 YPEL2 SLC2A9 TSEN54 TSPAN8 STX18 EIF2AK3 CEACAM20 AARS2 SMG6 TINAG CNR1 CALY CALCA NSFL1C TRAF5 LRTM1 GTF3C4 CCDC90B COL25A1 MYC PMFBP1 GLYAT PTCD2 PIWIL1 ZNF385D TPM4 RNF32 PPP1R26 CNNM2 PPFIA1 FHIT CPPED1 CD22 SLC22A14 NKAIN2 NFYB CTPS1 HIVEP3 ACSF3 MYLIP UTP18 CRYGS RRM1 NME8 ANKRD40CL SAMD3 UBAC2 CCDC42 POLN ACE RSU1 CEP152 ASAP1 ABCA4 ABCG1 CATSPERB USP24 NDUFAF1 TLE4 KCNJ3 CLEC3A SCN4A ROBO2 SORBS1 CREB3L2 DRC8 ARAP1 ZFAND4 IL17F KCNJ2 CTXND1 CDH18 UCK2 FGFBP1 PSMB1 MCCC2 MESD SDC1 NADSYN1 THBS2 GALNT17 CCDC28A MAPK10 SATB2 CADM3 ABHD5 GSTA2 RBM47 MTUS2 TAFA4 LIG4 JCAD YTHDF1 IFRD1 SERPINE2 TBL1XR1 CACNG3 KLC1 RPS6KA2 MIS18A PCDH17 BPIFB4 ATXN10 TPK1 KLHL18 PRELP SRSF1 CAST ENGASE FN3K CADM1 ATP8B2 KCNMA1 FTSJ3 JAG1 UCMA PKHD1 DMRTB1 TLE3 BCL2L10 C2CD3 DDX51 SI DTL BAP1 CDH4 KCTD5 MTF1 TPMT F11 TEX48 RPS7 CD180 GRM7 MYH2 FLRT1 ERBB3 GSG1L IER3 SH2D4B CDH7 TMEFF2 TAL1 IGF1R IL5RA GRIK1 CPED1 MTREX SSPN ACVR2B LRP1B RAD54L2 FRMD1 EMC2 GHR HELZ GLB1L2 MDFIC2 CACNG4 PRKN FRMD4B GABRB3 CFTR DSCAM WDR87 PIK3CG UMAD1 ANO5 ASAP2 ACOXL SLC6A1 ASPNAT RBFOX1 FAM81A ACTL8 CFAP20DC LMNB1 ACTA1 ELOVL5 SMARCB1 SYT4 CLRN2 SPATA6 VSTM2A KDM7A KIF2A NOS1AP MAPRE2 SNRNP48 GRIN2B NMRK1 VSNL1 ZFPM2 CD300LB DNAJB8 STK32B GORASP1 TRNP1 FGFBP3 COL21A1 ARMH2 TMEM235 OSBPL10 TMEM230 ELF3 PARD3 CA1 HS6ST1 SDR42E1 ABTB2 TRHDE DCN TRAPPC9 ADGRF5 ITPKC PLPP2 ANOS1 BOK CADPS ACAD9 HERC6 USP22 NUP54 FIBIN DAW1 PRKAA2 NEURL1B INSR KIR3DL2 PTPRF ZNF774 ZFHX3 FRAS1 SH3YL1 APLNR CIB4 MDGA1 KIF16B DIS3L ST3GAL1 DNAJC19 AQP4 ZNF132

Column: suptable2_ioac131.xlsx-DMC-Muscle-symbol
Caption: and genes associated with the DMC for liver and muscle, respectively (Figure 2 and **Table S2**)  Click here for additional data file
Genes (1089): NCKAP1 HIVEP3 SNTG2 MOB3B RNF32 ANKAR ANGPTL3 ADAMTSL1 FBP1 SYBU GNG2 ADPRM CYP27C1 RGMB WWOX OR9G1 COMMD1 CCR9 CKB KCNH8 CHST8 CDH2 OTX2 MLIP PSD3 CNTNAP2 KLHL42 HAPLN3 MSX1 CALM2 WDR45B DNAH17 SHISAL1 TUSC3 NUP85 PRKAA2 IRX3 IL33R GABPB2 NLGN4X APCS NMD3 SOX6 ALKAL1 NUP107 NTRK3 NAT1 CCSAP STAB2 ZFAND4 ZDHHC2 SLC10A7 PPP3CA SAA4 THBS1 UBE2E2 PRKCI SIRPA GPR22 HLTF MRPL19 PPM1D HOMER2 ARL15 PMP22 CFAP20 ARID5B PSMD6 ANKFY1 SLC35E3 MAGOH DHTKD1 VPS8 ACOXL ITGA9 RFFL CNTN6 PTPRK PRKG2 F11 TREH MACC1 SLC25A46 HEATR1 GABBR1 ADGRB3 CCDC186 ASPM MCCC1 PPP1R3A USP34 AGTPBP1 TMEM74 ZNF148 OTOL1 USP6NL ATP13A4 USP50 PPP2R2C FERMT1 TMEM171 ERG MAPK10 ZNF200 LHFPL3 ETNK1 ADGRL2 ALDH1A3 DKK3 ACTA1 ZFAND3 PROKR2 PHTF2 TCF12 ABCA1 ANO4 ARFGEF1 MTPN TRPM7 ARHGEF28 SLCO4C1 LRP1B CSPG5 TFAP2B CCNF PDZRN3 KCNH1 PCK2 ASAP2 KHDRBS2 C6 LGR5 TANC2 CEP120 PACC1 SCN8A PLEKHA2 HSD11B2 GRB10 ZDHHC14 ARMH2 ARL4A ST7 RPL10L EDAR SLC2A2 PPFIA1 PPP1R42 SLC6A15 TXNRD3 NUP210 ARHGAP32 SOST FAM135A SV2C GULP1 COL14A1 DTL SHLD1 SHQ1 NCEH1 ORM1 ZNF618 FTH1 LRRN3 TSHZ3 TNFAIP2 CHRM2 CANT1 FAM3D SAMD4A RNGTT SOD1 MED30 ATXN7L3B TAS2R39 MYRIP PRKD1 UGGT1 LRRC4C NUP133 HERC6 ARHGEF26 CHN2 IFT122 RAF1 MSC ARRDC3 SLC35B3 TMEM108 ZZZ3 EPB42 RGS17 CDH18 ALDH5A1 PEX5L CPPED1 ENDOV CHAC2 RBM47 GABRB1 ST6GALNAC5 DOCK10 ZNF597 FNTA LRTM1 COL1A2 CAMK1G ABCA4 TM4SF1 SYN2 MRPL13 ANXA1 ARTN TMEM179 EPHA5 PROK2 RSPO3 ST6GALNAC1 RAP1GAP2 ZNF263 FHOD3 CXXC4 TAF15 PTCH1 GCLC CTNNA2 PELI1 KNSTRN SDHAF4 ARHGAP29 WDR7 LRMDA MTUS1 PLXNA4 NINL LIMD2 BIRC5 ERN1 KCNK12 WDR25 TP53TG5 ZNF287 SLC26A5 AP3B1 HIBCH PACS1 TTR NOVA1 COL21A1 OR2K2 VPS53 PPP1R1C KRT9 EDN1 TMCO4 SNX1 NCK2 ARPP19 OR4D2 RAG2 CFAP91 NRSN1 NUCB2 FBXO42 MCTP2 PMS1 MITF PDE4D DGKG MACROH2A2 TRAF5 TTC3 SDR42E1 TRAF3IP3 LYSMD2 BEST3 ARL5B ISL2 BCL2L10 DCDC2 FANCC ADH7 RAB7A PDE1C SI PLK2 PITPNC1 SLC7A11 FST KLF5 MMUT MAPKBP1 PHF3 ACYP2 DEPDC1B ITGBL1 CEP295NL DGKH ITPKC MRPS6 KLF7 HMCN1 HOOK3 DENND1B KLF2 OTOR AP1S3 MIER3 ACVR2B ERCC8 MYO10 KIF2B CDK5RAP2 SLC14A2 IBTK OSGEPL1 CALCR ICE1 APPBP2 PTER NECAP2 IL5RA ANGPT4 C1QL2 PTGR1 LRRTM4 KCNN2 NHLH2 DPP10 ATP6V0D1 TTK MYO7B PKP4 GPAM GNAI1 MRPS35 MRPL46 PCDH7 ARHGAP22 DNAH5 GRIP2 LTA4H RAD52 CRHBP SLC60A1 SLC25A48 CSMD3 UST KCNS3 TMEM132E GPM6A MDGA2 PLPP3 SLC37A3 SBSPON DEFB116 RBM11 PELI2 SECISBP2L USP22 KIFC3 CELF2 SSC4D FGFR1 SEMA3C MINAR1 PAM KRTAP8-1 NLE1 NUF2 TOX2 GYPA TTLL7 PIK3C2A H2AC6 ERC2 FETUB BRINP1 CASP1 CD34 ASIC2 ARB2A CD96 LYL1 CNTN3 DUS4L SLC7A14 MRAP2 EFCAB5 EIF2B3 AMBP CPLANE1 PON2 RNF13 SYT10 ABCD3 MESD PRKCA PTPRE FAM171A2 FEZF2 ITPR1 WDR37 SMLR1 TMEM254 OSBPL10 SLC16A7 TAOK1 STX18 USP13 TMEM184B KIF3B RNF130 LRRC3B TARP TNFSF11 DUSP16 ATP11B GALNT3 CYSLTR1 FAM169A SMIM26 HS3ST1 OTUD7A SPOPL GATA4 PEX14 ARHGEF4 SRSF1 ABR CRYGS RSPH6A TRIO XKR9 FBLN1 CCL8 CBLN4 EPHB3 CSTF2T ADAMTS17 NTM ITGA4 RARB PTPN20 RNF180 LCTL EIF4G3 NKX6-1 SLC6A1 SNX29 PAXIP1 ZNF609 HLCS ARPP21 MAST4 SPACA1 ECT2 POFUT3 CDH10 TRIM29 PTPN5 ARHGEF10L FHIT AP2S1 OTP MMP16 ZBTB5 HMGCLL1 LVRN EPHA7 BPIFB6 KATNIP ENOPH1 LAMP3 FZD6 PDE1A KDM7A CUL1 CEP70 AKAP7 SLC66A1 CFAP20DC MRPL45 CREB5 KCND3 TBX18 BMP3 NALF1 SLC25A26 CD180 CASP4 GALNTL6 TP53RK KLHL8 SLC14A1 GALNT18 ZNF165 SLC35A3 TPK1 WFS1 TRABD2B TFAP2D DLGAP4 FBLIM1 TLN2 LDB2 ADAD1 NMRK1 LAMA2 SEC22C IMMP2L KCNV1 WDR41 MYLK ITGA1 CTSO OTOP1 TMEM9 MARCHF1 UNC5CL TRAM1 PRICKLE2 SEPTIN9 IKBKB BORA FAM161A DCLK2 FAR2 TCF4 ISL1 GALNT17 RETREG1 VAPB NRP2 CGNL1 SPOCK1 RPS29 FRMD6 ARHGAP18 NSUN3 DPP4 PCMTD2 NECTIN3 CUBN FBN3 ARHGEF16 EFL1 FOXD2 SPRY1 GSTA4 FGGY CD109 LRRFIP2 TMEM229A FYRD1 DAB1 EPHA6 FRMD4B TREM2 COL5A2 SEMA5A THSD7B TSPYL5 MGMT CLVS2 MPST EXOG BPTF MGAT5 GRM7 SLITRK5 GLCCI1 ANGPTL5 OCIAD1 KLF3 PDE4B TOP2B LARP4B PAQR7 RNF217 MSI2 CFAP263 AATF ONECUT2 INSIG1 RORB GPRIN3 BMP4 TGM3 CEP135 SMG6 COBL HSF2 KCNJ8 TMEM273 MAML2 TMEM196 TIAM1 MAP2K5 TEAD1 NLRP1 CRMP1 ZBTB38 GABRB3 SNCA PARD3 RUBCNL UBR1 ATXN7 IFI35 NEK10 PACRGL YTHDC2 CLDN14 CSH2 TREML1 HTR2A HYDIN LYPD1 TMEM260 COLEC10 GPR158 DPYS USP36 HOMER1 CLPSL2 RUNX1T1 BNIP3 JPH1 ADGRF5 RPS24 ARHGAP21 MTMR2 ADAP2 WDR88 SHROOM3 EYA4 VSIG10L2 KCNC1 VILL ZKSCAN4 RAD51AP2 TBKBP1 TRIM25 QTMAN CUL3 GPR160 AMN RPTOR SYT14 MCF2L2 LPO AVPR1A CELF4 NEDD4L OR10AC1 KEL ZNF804A UBE2E3 ANGPT1 ARMC1 PI15 SCUBE3 RBMS3 HSD11B1 HERC1 CCDC182 NTN1 BTBD9 B3GNT5 CHL1 EIF3D PIPOX MSR1 DHX40 IRX1 FARP1 PTPRD METTL16 POLR1C MRPS18A FGD5 MTRR ENC1 MLLT3 TRIM9 NME2 NFIA PADI2 FNDC3B GHITM ADCY8 KHDRBS3 ACTBL2 MAGI1 SLC4A7 VWA8 DTNA RND3 RNF24 NKAIN3 RAB37 CYTH1 PKHD1 ZSCAN12 ADAM10 HTR1A VGLL2 PARP12 NCOR1 NRXN1 BCL9 KYNU SH2D4B TDRD9 TRPA1 GBX2 CDC123 MYO5C ZC3H7A MTMR7 GNAT3 SEMA3A DNM3 UIMC1 SLC5A8 DRD5 ZNF281 RGS2 CSMD2 SUPT6H TP53BP2 KCNJ15 NSG2 CEP162 NME1 GSTA5 PRELID2 RRP36 CCDC85A DNHD1 PDE8A CCN3 OR8J3 SCN2A PRRC1 GRIA2 TTC7B SEMA6A ABCC10 PRICKLE1 TMEM70 TTC14 CADPS BIN2 NOD1 CHRNA3 TUT4 MGST1 DUSP7 TENT2 RANBP17 PPDPFL BFSP2 GTF2H4 NTRK2 OPCML ZMAT3 MRI1 TBL1XR1 SPDL1 SIGLEC15 CYSLTR2 TCL1B PHACTR1 KIF19 KCNJ11 RNASEL HNF1A NRP1 PPP1R9A HS6ST1 GLYAT TTPAL DEPTOR TPST1 PLPP5 EPDR1 ELF1 WRN TMED7 HIGD1C ATOH1 PRKX FSCB KLHDC7A ZNF835 TRMU MRPS17 TINAG TZMP1 ALDH1L1 KTN1 PTPRG SLC30A5 HELB INSYN2B CTDSPL TNPO1 LHCGR DHRS7C BCLAF1 ADAM32 HAPLN1 TEX51 NUP35 WDFY1 CARTPT PROX1 FN3K KBTBD8 HCRTR2 BLOC1S6 RAPGEF5 MFSD6L ERLN GADL1 TTC6 OXR1 SLITRK3 MEF2C RLF RIMS1 NAALADL2 CISD1 CMTR1 GPR88 TRIM23 ARHGAP24 HCN1 CXADR RAB20 ABCC8 ENKUR IGF2BP2 APH1B CEP112 ATG4C RNF144B ELOVL2 TFB1M SLC12A2 VRK2 NLN ERBIN OXGR1 MKRN2 SEMA6D MNT TFCP2L1 MXRA5 SLC39A11 XPO5 NCR3LG1 CHSY3 UTP15 CSPP1 METTL13 EPHA1 PTCHD4 LRIG1 STAC BMP8B PDZK1IP1 RAD17 SRPK2 FUT2 ARF4 LRIG3 SETMAR PRKAB2 SYNPR CLIC5 CCSER1 ARSJ ABHD5 SSPN NSA2 EEPD1 BMAL1 TIAM2 CD82 MED21 KIF16B BHLHE40 RAD23B HBP1 KCNH5 TSBP1 SCN5A KCNIP1 ADARB2 TAFA4 COL12A1 CNTN4 PRR15 NPHP4 GIT2 NUDCD1 SQOR GSG1 SIPA1L1 TPD52 PTGDR SLC25A13 KCNIP4 GBE1 CALN1 USP33 ANTXR2 SCEL TMEM40 EGFR RMI2 PGAM2 GTF2H1 VPS13C MAL2 UBASH3B NT5C3A PRMT6 MARCHF8 ITGB4 ZNF423 RIPOR2 KCNMA1 KANSL3 LCORL POT1 CMC1 RXYLT1 DYNC2H1 ALPL CCT6B MSANTD2 MRM3 LYPD6B MTBP SRPK1 RSPH9 TEFM FN1 SFXN1 MAP1B MAP1LC3A PRPSAP1 PTHLH DMRTB1 TM4SF4 ZNF385D CBFA2T3 TAS2R1 GTPBP2 ATP9A TMEM114 EYA1 RAPGEF2 CDPF1 ZNF469 RAB3GAP1 LMNTD1 CAP1 PTPRQ KITLG MDGA1 PLPP1 PARP8 KCNMB2 NSFL1C CFTR THBS4 PPP1R36 RCAN2 SUN5 NOTCH3 CHST11 DCUN1D4 RUNX2 SLC16A6 JAKMIP2 TRIM24 CALCRL UBE2U OR5M9 DNAJC5B HRH2 MARCHF3 SAXO1 GPC6 MTREX VOPP1 NLGN1 ALG14 KBTBD2 ARHGAP15 THSD7A FUT9 FGF1 FSTL5 SEC61G VEPH1 TRAF3 UTP18 ZNF366 ARK2C NIPAL2 JMY SEPHS1 KIAA1217 OLFM1 CXCL12 FRAS1 DPY19L2 TMEM161B WNT2 KCNK16 DDHD1 MANSC4 DACH1 DEFB112 HABP4 ANKDD1A SNX22 DYTN SRP19 PROS1 NUP93 IZUMO1R PLCXD3 GOLIM4 PLOD2 CKS2 SERTAD4 CD36 LHFPL2 NWD1 ELAC2 UBA6 SDK2 PTPN13 PIRT API5 SMIM15 APC CACNA2D3 KIF6 ADGRL3 FDX1 MAPK9 STEAP3 DLG5 MSTN SLC25A32 DCAF5 WDR87 TTC21B ABCD2 EDEM1 LRRC49 OAZ2 HEATR9 BTBD3 AGL FMO1 TNN GRM4 GOT2 BMP5 ARHGAP10 NME8 FABP12 DHRS7B STXBP4 RRAS2 SMYD2 FOXP1 IQCM STARD3NL

Column: suptable2_ioac131.xlsx-DEG-Muscle-symbol
Caption: and genes associated with the DMC for liver and muscle, respectively (Figure 2 and **Table S2**)  Click here for additional data file
Genes (1483): SNRNP70 ETS1 GPAM NRK GJA4 TMT1A MSN GATM RPL28 NT5C3B PI4K2B OLFML3 DDX3X FAR1 CHGB MICAL3 THNSL1 RANBP6 LETM1 DLD GMPR ANKRD10 TMEM150B PDPR PPP2R1A KRABD3 RPS19BP1 LARS2 CPZ NOTCH1 CCDC85A SYNE2 MRPL20 LRRC8C SCN1B ZC2HC1A FLNA MAGIX TSPAN7 TLN1 OTUD3 SPOUT1 NIPSNAP2 NENF TSPAN18 SLIRP ADA STX10 RCAN2 TMEM222 GRK5 SLX1A REEP5 PIGL SPSB3 SEMA3B ADCY9 TARBP2 GOT1 ATP5F1A CCDC137 NDUFAB1 REEP2 SCAPER ETV3 THBD USP22 VIPR1 COL15A1 SLC6A1 GPCPD1 ADCY2 ATP5F1B TNNC2 FGF1 MFAP1 AASS TRAPPC8 NFKBIZ IP6K3 RPS20 FANCG GPT2 PITX2 SLX9 UCP2 DDX39B CARS1 TRMU LRRC8A ARRDC2 DIPK2B IAH1 NTN4 WBP2 CPSF1 SLC16A1 SHOC2 EIF4EBP2 TRAK2 IRS1 COX20 TPM3 AP3S2 CCDC3 GADD45GIP1 HSPH1 RPA3 PLB1 LPIN1 NOCT EZR AMDHD2 INO80B TNNI2 ABCF3 HAGH SMIM12 LMF1 OTUD1 TOMM70 VWA1 ANGPT1 VASH2 ITSN1 GRHPR CDH5 NSMCE1 F11R SIX2 MMRN2 TMTC2 RNF135 CYP21A2 UBE2H RABAC1 PTCH2 LAMB3 JOSD2 ST7 DNAJC24 TP53INP2 UBE2E3 ARHGEF7 DPYSL3 IREB2 TJP1 TIPE1 BAG3 CCL1 ME2 DIP2C CRYBG2 NUDT13 ARSA COX10 AGPAT2 CDC42SE1 EHHADH CDON ACTR1B RPL22L1 PKN2 SLC38A3 EME2 MAST4 UQCRH YWHAZ CHST10 DEAF1 PPIP5K1 ITGA6 ZFHX4 PCOLCE KDM5A ZBTB3 MDH1 KLHL30 CLCNKA LMOD2 RPL29 PPP1R15A MAP3K3 MRPS22 HNRNPL DYNC2I1 HSPD1 MYL9 SMO CLK1 DCAF1 ZFAND4 PRKX ZBTB21 EIF2S2 DUSP8 TCF12 TNC RCN3 HJV POSTN CSRNP1 XRCC3 CSRNP2 MRPL41 ESRRA RAET1G NT5DC3 ACSM5 SUCLG2 MPST UXT SSBP4 MOCS2 ALG3 NR4A3 AGTRAP PANK1 DPYS MRPS26 PSMG4 TSC22D4 ENO1 PCBD2 RSPO3 AMMECR1L COQ7 CTNNB1 PDGFRA N4BP1 GNPTG ADCK5 TRAPPC1 MKNK2 RTEL1 ATP1A4 FBXW4 EGLN3 PTGER4 UCKL1 CHMP3 PDK4 TP53I11 AHR TNRC6A ABHD17A HEY2 TP53BP1 SPRING1 HEG1 MFN2 TAF10 OPA1 BRF1 TBX3 REEP3 SOX18 ALDH5A1 SAMD4A C5AR2 PSMB6 ANAPC15 SPPL2A XTBD1 INHBB AARSD1 SERPINE2 MCCD1 RAB3IL1 EP300 BMP1 MYLIP TMOD2 ACO2 POLR2E MFN1 FAM3A NPRL2 RARB SNCAIP NDUFAF7 FAM229B PTGS1 TNNI3 CD2BP2 TARBP1 ANAPC16 PDHA1 ARF5 SYBU CHMP1A MTOR TFPI2 CTNNA1 ATP5PD MYOM3 EGFLAM CRISPLD2 EFNB2 SIX4 HTRA3 FYTTD1 ZFP36L1 HACL2 RGS2 CHRNB1 SNRK APP MT-CO3 LYL1 TBX18 AQP1 MYO10 RPS16 DAPK3 TBC1D16 LSM4 CCDC80 PCK2 LAPTM5 GPATCH4 SDK2 MT-CO2 CAMSAP2 SLC8A1 TMC8 GOLPH3 DCSTAMP MB SMTN IFNGR2 SERPINB1 BCLAF1 OXSR1 ACAA2 G3BP2 TRIAP1 OSBP2 SLC48A1 BCL2L13 GNG10 GMPPA PDPK1 UNC93A MCU SCN3B TJP2 STEAP4 ME3 DOCK4 MYCT1 CYYR1 GIGYF1 PGM5 COL1A1 CKMT2 FANCE COX7A2 SMYD1 COL5A1 PTPN11 TPST2 LRP3 CHRDL1 ALPK3 HOXA9 COQ9 KLF4 SOX17 NOS3 ABHD18 RRAGC MALL HHATL EPB41L2 ARCN1 RASA1 SMPDL3A POLR2G MFAP5 DBP CXCL12 ANGPTL1 ARHGAP31 TAX1BP1 GAMT SMARCA5 SNRPE ARHGEF17 RNFT1 MCL1 SLC12A2 CAV1 CHCHD3 TUSC1 KLF3 PECAM1 DDX5 ADGRF5 CIRBP TEF CALD1 RAPGEF5 PREX2 MYLK3 PHYH RBM48 CDC42BPA EIF4EBP3 SEPTIN2 QTRT1 HSPB7 INAFM1 MTRES1 MCMBP TANC2 PHPT1 TMEM258 PNCK MTBP MT-CYB CAP1 MRPL23 PRKCH ATP2A2 CRAT COPA SULF2 TP53 WDR13 PALM2AKAP2 CALCRL MRLN SDHC RPL15 NAA80 GPAA1 SEMA3G VEGFD DSTN LGALS3BP TMEM131 SCAND1 LDHB DDAH1 EPHB4 AMOTL1 ADCY4 TRIP11 WNK1 PNKD CCDC86 RPL26 TMEM101 ASNS TSKU SIRT3 PSPH CBLN4 CAVIN2 DRG2 PECR MT-ATP8 CHD1L KIF1B SEMA7A FKBP1A FBN2 DNAJB4 PPP1R12B TEDC2 MYLK WFIKKN2 SARS1 RPS2 MYH11 MPG JAK2 TRIP10 CREM RPP21 PLP2 SNX19 PTPN12 NAV2 QKI EGFL7 AK4 VSIR RNF20 RPSA EFCAB14 TMBIM6 TUBB4B DGCR2 CUTA BANF1 FAM174B INPP5A ABHD14B DDRGK1 PRL IMMT ABHD8 SESN1 COBLL1 MED31 CACNG1 NAA38 SLC25A19 ITGB1 CTBP1 FBXO44 AUP1 LAMTOR5 HMCN1 SETD2 TMEM42 ADAM9 CNN1 XIRP1 MAP2 ETS2 NET1 RPL27 FLT1 EMC9 PLA2G1B FBXO40 ADSL ALAS1 PKP4 MIF UTRN U2AF1 CENPX MACROD1 NEU3 LUC7L3 BPTF CZIB MRPL27 SUCLA2 PLXNA1 TNFAIP1 PUM2 ENPP4 ARRB1 PDZD8 EIF5A RREB1 SLC66A3 SDCBP ACADM S100B SMYD4 ITGA9 RPL8 TCIM UNC5B JAG1 SYNM SOD2 HRAS FBXO9 POLR2J TMEM208 EIF3F PFN2 NFATC2 MYO1B JUND RPS29 OSBPL10 ADRB2 S1PR1 RAD23A ATF3 SLC2A8 TOM1L2 SETD7 DSP MYOF MT-ND5 MAP4K5 SPAG9 NAA20 PDZD9 OTUB1 PCMT1 SLC25A30 PTGDR CACNG7 CTDSP2 SCARB1 CACNA2D1 CLK4 AP2B1 JUP SYS1 SPON2 TMEM50B ID1 MED29 WDR26 NIBAN1 WAPL VASH1 CD9 GCLM PTPRC TIGD7 PACSIN2 PPDPF CYTH1 GPX7 TSR3 STAG1 CASP2 NOTCH4 WDR19 PALMD LRCH1 ECM2 RPS27L ALDH1A1 FOXK1 TIMM17B MT-ND6 MRPL40 UBE2QL1 RPS12 APOO H3-3A HAUS3 BCL3 SSH2 MGP CBS CRHR2 FTH1 LIN37 MMP17 EAF1 SHARPIN SCO2 PDE4D RALGAPA2 DGUOK LMO4 MT1A AMDHD1 CRIM1 EVL FAM177A1 PSMB1 TRMT2A PRR5 ERI3 EFS DUSP23 PGAM2 CS PTOV1 PDLIM1 DPM3 LMAN2L SUPT16H UFC1 NABP1 CHMP2A COQ10B MAPK9 OXCT1 ZBTB7A ADAMTS4 DYRK3 PTPN6 PDGFA CRYBG3 DPM2 BBC3 ELK3 IFRD2 MRPL54 BTG2 RPS6KB2 SREBF1 KITLG PPIF ZNF366 ZSCAN26 TEP1 TMBIM4 CACFD1 SPTB NCBP2AS2 NEURL2 MECOM RTN2 FDXR PLIN4 CHCHD7 ODAD1 PAQR9 MAN1C1 VWA8 FIS1 TMEM175 LAMP3 ACOX1 MYOM1 FAM110D MT-CO1 GCH1 MRPL52 XDH CD300LG METTL15 CLTB DACH1 SENP7 VPS25 CLUH RFNG RASGRF2 ADAMTSL5 HCFC1R1 FAM89A SLC25A3 ITPKB TMEM106A CLIC5 NAA60 MYZAP CCNL2 CD99 PRKD3 SSR3 PUF60 MGARP STON1 FZD6 RRS1 ETFDH FST MZF1 CHGA GLRX MAGI1 SF3B5 ACTA2 PDZD2 COL6A2 MIDN TSC22D1 LOXL2 DYNC1LI2 CA11 SNTB2 TSPAN3 PKIG PINK1 MAMLD1 LIMS2 SHISA3 ANXA9 LRPPRC RNF220 KCTD10 MRPL16 NCF4 HDAC1 RPS15 H2AZ1 GFAP UBA52 DNAJB5 FNTB CDC50A RPL27A MVB12A CERT1 CNTFR ELMO1 PEX16 RNF5 RPS4X ERCC8 EPAS1 ABRA FAM89B ATP6V1F KLF2 U2AF2 PPTC7 NEDD4 FGFR3 TRIB1 UROD MYOT STRIP1 RETREG1 H1-10 OSBPL1A ALDH1A2 SLC43A1 ACACA CLASP2 CAT OCLN SEC31B HSPA1A CACUL1 DCN PRR14L NDRG4 PLEKHH3 RPL13A SPTY2D1 WDR5B CCDC39 CDPF1 SPTBN1 RPLP0 SMNDC1 NCOA3 ATP6V0D2 DENND2A RPS9 WNT4 FAU TNFSF10 DOCK1 TUBB ADGRL4 COPZ1 LBX1 DBH RPL4 HM13 PIN1 NDN MFAP2 NPR1 SDC4 TAMALIN DENND6A S1PR3 B3GALNT1 PTPRB FAHD1 KHDRBS3 DHRS7C ZNHIT1 PYCR1 NAT9 PHF6 CA3 SURF4 HACD1 ECE2 ACSS2 NFX1 CLCN1 AIFM1 RBSN HSPB2 CHP1 RNF126 LY6G5B CLTC EMP1 LPGAT1 AARS1 EMC4 AKAP6 BOP1 OGDH TMEM109 TCAIM RNPS1 RPL37 CYP11B1 MAFF NHERF2 TSPAN4 DLG2 SMARCD2 APIP TOB1 TRIM8 MTHFD1L NEK9 RHBDD3 MTFR1L WDFY3 RTF2 MICU1 TEK TCTN1 SPATA7 PLEKHG5 MUL1 VWA5B2 PRDX4 AIMP2 GALNT12 HSPA4 SUGP2 USP2 KCNJ2 TRAPPC11 POLR3K MYH7 TMEM256 MT-ND4 ATP2B4 WDR74 AKAP1 DENND5A MYH10 CDNF COL8A2 KIAA0753 JUN PIK3CB DLST COPB1 DEPP1 RWDD4 TMEM143 DUT USP13 UQCRC2 ATG101 MANBAL MRPL36 PSMD9 RGS5 RPL18A F8 RALGAPA1 MOCS1 EPS8 PDHB GBE1 YJEFN3 PHGDH KGD4 DIPK1C PEX5 PACS2 BSG SEMA6A TAF7L BPIFC MAPRE1 TH SLC3A2 PDCL3 SNX1 ABR NCAPH2 PRKAR2A NUCKS1 ACOT11 TRMT10B MCRS1 WBP1 C3 HEY1 MTFP1 CDAN1 TMOD1 MPLKIP ZNF576 MYH3 USP24 STOM PRR22 DCBLD1 IGF2 PTGES2 ADAM17 RPS14 MPHOSPH9 KRAS PJA2 CAP2 ARFGEF1 MYL3 AOC3 THBS4 NAGPA TFRC ACTR3B HEYL DLL4 TFAP4 RHBDF1 RB1 PTGES ESAM CBR3 CSNK1G2 TAGAP SEC61G RELT FN1 DZANK1 PLCE1 SERPINE1 NDUFA12 SNF8 EPOR LVRN COMMD9 GNPTAB TTC9 NOC4L DAAM1 FBXO17 FRMD4A JCAD SCD ZNF518B MTF1 SERINC3 CBR4 TRAF3IP3 PLCG2 HNRNPDL MCUR1 VMA21 CRADD MSX1 SLC25A28 PPM1L TOMM22 SPOCK2 ACTC1 COL3A1 RYBP RAC1 MSTN JMJD6 MRAS DNPH1 SPTLC3 RBX1 GJC1 LRRK2 POU2F1 ZBTB46 EPM2A RNF157 GPR132 LZTS1 TSTD1 COL1A2 DAPK1 GDE1 ANKRD16 BCAS1 ZBTB10 ERRFI1 ATG4B ARMC12 FBXO34 SMARCA2 MITF ZNF524 PRPF40B SLC35H1 ANTKMT SIRAL1 ELN MSRB1 RPS13 SOX7 GEMIN5 UBL5 CLSTN1 ATP1B1 SORBS1 MRPS12 GFRA1 GIT1 EIF3G ETV6 GET4 NOSIP AMH PCYT1A IER3 TUBGCP6 FAM163A LSMEM2 PPARA IRAK4 RAB34 SNRPD3 PNMT ACADSB EXOSC7 CA4 PRDM4 RSAD1 ATP5PB LMCD1 PDP1 GLB1L PICALM VAT1L XYLT2 RALGPS1 ATXN1L GTF2H5 MT-ND1 SOS2 MRPS16 PBX1 ELF1 TMC6 CCNI ENTPD2 MT-ATP6 ACSL1 SNRPB EIF6 ULK1 FAM13B DKK3 MLF1 ACLY ZNF76 TACC1 GUCY1A1 TECRL NFIC ABT1 CLCN7 TCF15 LDB1 HIVEP2 SMAD1 ROCK2 HPS1 ZNF575 POP5 ANO6 SPTAN1 LUZP1 ESCO1 ELOB CABIN1 ZNF385D MPZL1 RPL13 IDH3A ARHGAP22 NAXD PARK7 PLEK AQP4 PEG3 PNRC1 PSAT1 TRIM32 COA1 EMCN PLXND1 TMEM98 PFDN4 RND3 MTDH SLC1A3 SPTLC2 YES1 RPL36A ABLIM3 PRSS2 RPS15A DHPS MOSPD2 ZDHHC1 RALB NUP98 KRT4 NCOA2 UBALD1 FITM1 THY1 SNX14 SLC38A2 SLC9A5 FGR TCF4 ITPR2 C8G FOXO1 TALDO1 RCAN1 PITX1 IGFBP5 ARHGEF6 TRAK1 SF1 YWHAE NUFIP2 RPS7 MYADM BRI3BP COLGALT2 TIMM8B JTB PODN GFER PM20D2 MT-ND4L NDUFA10 HADHB RDH5 DENND4A AFG3L2 AKT3 TXNDC5 NSUN4 ZNRD2 SHE PANX2 N4BP2L2 FBXL12 BCKDHB ANKRD52 FH NEDD8 DUSP16 TRIT1 DNAJA1 PHIP CAPN5 HMGCR RPL35 HPCAL4 SNU13 HOXD3 KDM1B RIT1 APCDD1 MAPK4 LAMTOR1 GIMAP5 ZFYVE16 PDHX ZDHHC14 GNAI2 DERL2 CHKB ANAPC2 INO80C CPXM1 ZNF580 OSGIN2 ATP6V0D1 MASP2 SRRM1 NNT SERPINB6 RPL38 SDE2 TPD52L2 DCP1A PODXL TPPP3 UQCC2 ALDH1L2 ATXN7 DNLZ MTMR11 PEX19 EIF4H TMEM35A UVRAG MYOC RASL11B CDH15 IL18BP IGFBP6 NCKAP5L NACC2 PRXL2B EEF1E1 TSC22D2 KAT6A PNPLA8 DALRD3 NFIB NOS1 SSPN GARS1 CTNND1 TIMP3 NUDT4 MPPED2 ITGA3 EBPL SPARCL1 COPS8 PDXP ATF5 NDUFS1 STAT1 SLC25A12 ABCA1 ACADVL CHRNA10 HIPK1 FGF9 RPS5 PLN GTF3C4 COQ8A SARS2 GDF1 HLTF IGFN1 SUCLG1 SOS1 PELI1 NDUFS2 OSBPL11 KIAA1217 GAB2 RPS19 PEAK1 MALSU1 MYH9 SDHA SP1 WDR83OS INPP5K NME3 PIGO POMK QARS1 GOT2 ARL6IP4 ZC3H10 DPH7 SLC31A1 ANKRD1 MAP4K4 B4GALT2 ROMO1 RUVBL1 ESR1 SHROOM3 PLEKHG1 ZBTB39 WDFY4 SRSF6 KLHL15 RABL6 LSM8 TRMT61A GPR157 PIK3CG ATP5MC3 ACKR1 SCN1A CDK10 DLAT CSNK2B IFT81 MYH2 CUEDC2 SAMD4B DLK1 SLC29A2 ITGA1 SOCS2 PPP1R15B EXOC8 ALG12 LCP1 TCF20 ODC1 NAMPT SSR4 POLR2A RNF208 MIMS1 FES ERBIN CITED2 PIM1 FOXN3 RAPGEF4 RPS10 MZT2B NR4A1 KIAA1143 TBC1D22A TTLL3 NUTF2 ITPA SIK1 ARHGAP29 CAPZB GPR137 DDIT4L MRRF TRIR DMAC1 ERC1 AHCYL2 XPO4 KCNT1 ZMIZ2 STAU2 PPL PCNA SYNPO2 NUP58 COX5A LBR CTXN3 GPS1 GALK1 SORD PLS3 LIMD1 MRPL57 PES1 GPD1L HADHA HIF1A FTL ACBD5 PEX11G CXCL3 MTG1 TRMT112 TSPAN14 DAD1 TMED3 MDH2 SLCO2A1 FRMD8 EXOSC5 NACA SFPQ RB1CC1 TMLHE GASK1B SEPTIN9 ACADS SNRPN SYNGR2 GLT8D2 LIMK2 CENPV PRKACB RIN3 LIMS1 PDE4B VGLL2 SERPINF1 DLC1 HSF2 TAP1 KIF6 TRAPPC5 TFPT POMT1 SLC35B1 ANXA7 MYH14 ACAT1 MAP3K14 RRP9

Column: suptable2_ioac131.xlsx-OverlapDMC_DEG-Liver-Unnamed_2
Caption: and genes associated with the DMC for liver and muscle, respectively (Figure 2 and **Table S2**)  Click here for additional data file
Genes (52): PSMB1 ORM1 MRPL36 QDPR IL20RA IRF6 RPS29 NFYB CARS1 EIF3M NMRAL1 SND1 BHLHE40 NPAS2 SNU13 DCTN3 IL1RN ADRM1 CFAP54 TNC TAF3 IER3 COMMD7 CACNG4 ANPEP EGFL7 RPS7 PLPP2 IFNGR1 DNAJC19 SLC66A2 NSFL1C AARS2 BOK SPP2 CCDC42 EIPR1 MGST3 SLC22A7 SPRY1 KEL APLNR MTBP SMIM11 ACAD9 UBAC2 LEMD2 DMAP1 KLF2 SARS1 ARHGAP24 SERPINA11

Column: suptable2_ioac131.xlsx-OverlapDMC_DEG-Liver-Unnamed_6
Caption: and genes associated with the DMC for liver and muscle, respectively (Figure 2 and **Table S2**)  Click here for additional data file
Genes (95): PCSK5 GRAMD1B CFTR SLF2 SCP2 JCAD HELZ SORBS1 PEAK1 KIF2A GPR17 KCNMA1 PKHD1 MSI2 MARCHF5 ASAP1 DIP2A ROBO1 PROX1 RPS6KA2 UGGT1 DHX36 BIRC5 PSD3 KIF5B ARHGAP33 CLIC5 TRIO SEMA5A SH3PXD2A BCAR3 ABCC9 PPFIBP1 ADAMTS2 RC3H2 AKR1D1 CPED1 SH3YL1 TBL1XR1 ASPH FILIP1L INSR ANKRD50 RAD54L2 LYST MAGI1 TTK CUL9 USP24 MAST4 MCCC2 NSD1 ST3GAL1 ABCA1 TPCN2 EPG5 ATP8B2 DSP TMEM169 ELOVL5 CREB3L2 SLC2A9 SHPRH RRM1 SIPA1L1 NRIP1 PLD1 UNC5CL MTREX TCF12 ZFHX3 DIS3L PRELP XPO5 GFM1 ATF7IP MCMBP KATNIP XYLT1 CSF2RB YTHDC2 LACC1 STARD13 ALDH5A1 PRRC1 EIF2AK3 MYO10 DIP2B GTF3C4 DIP2C VPS53 NEURL1B URB2 LAMB3 CD164

Column: suptable2_ioac131.xlsx-OverlapDMC_DEG-Muscle-Unnamed_2
Caption: and genes associated with the DMC for liver and muscle, respectively (Figure 2 and **Table S2**)  Click here for additional data file
Genes (74): TCF12 GOT2 MAST4 FZD6 PELI1 SYBU ATXN7 PDE4B ITGA9 FGF1 ANGPT1 GBE1 TANC2 DUSP16 DACH1 KLF2 MTBP SDK2 RETREG1 LAMP3 PTGDR CYTH1 USP13 OSBPL10 KITLG SHROOM3 PKP4 CCDC85A DKK3 VGLL2 SEMA6A RCAN2 ELF1 MAGI1 CAP1 RAPGEF5 SAMD4A PRKX THBS4 MAPK9 ZNF366 ARHGAP29 ALDH5A1 MYLK SEPTIN9 GPAM SLC12A2 ITGA1 KIF6 BCLAF1 CLIC5 TCF4 VWA8 PDE4D TBX18 ARFGEF1 ABCA1 HLTF ZFAND4 ZDHHC14 KLF3 CALCRL KHDRBS3 HMCN1 BPTF MYO10 ABR ADGRF5 HSF2 MITF RARB RSPO3 ERBIN KIAA1217

Column: suptable2_ioac131.xlsx-OverlapDMC_DEG-Muscle-Unnamed_6
Caption: and genes associated with the DMC for liver and muscle, respectively (Figure 2 and **Table S2**)  Click here for additional data file
Genes (31): SSPN ATP6V0D1 RPS29 ARHGAP22 ERCC8 TRAF3IP3 DPYS FST SLC6A1 MSTN TRMU LVRN SNX1 USP22 LYL1 CBLN4 FTH1 DHRS7C ZNF385D ST7 FN1 CXCL12 COL1A2 PCK2 PGAM2 MSX1 CDPF1 RND3 MPST SEC61G UBE2E3

Column: suptable8_ioac131.xlsx-Sheet1-Unnamed_1
Caption: 10 and 3 of the 12 subunits of EIF3 in liver and muscle, respectively (**Table S8**)  Click here for additional data file
Genes (12): EIF3A EIF3K EIF3H EIF3E EIF3D EIF3I EIF3G EIF3F EIF3J EIF3L EIF3B EIF3M
